Paper: PMC12661646 (part 5 of 11)
Gene lists read by software from the paper's tables and supplementary files (Rummagene). Names were converted to human gene symbols, whatever the organism studied; row order is not kept.

Column: dmm-18-052290-TableS5.xlsx-Table_S9_related_to_Fig5H-Unnamed_85; dmm-18-052290-TableS6.xlsx-Table_S9_related_to_Fig5H-Unnamed_85; dmm-18-052290-TableS7.xlsx-Table_S9_related_to_Fig5H-Unnamed_85; dmm-18-052290-TableS8.xlsx-Table_S9_related_to_Fig5H-Unnamed_85; dmm-18-052290-TableS9.xlsx-Table_S9_related_to_Fig5H-Unnamed_85
Genes (6): ASAP3, COL23A1, DHRS7, IVNS1ABP, NRIP2, RBFOX1

Column: dmm-18-052290-TableS5.xlsx-Table_S9_related_to_Fig5H-Unnamed_86; dmm-18-052290-TableS6.xlsx-Table_S9_related_to_Fig5H-Unnamed_86; dmm-18-052290-TableS7.xlsx-Table_S9_related_to_Fig5H-Unnamed_86; dmm-18-052290-TableS8.xlsx-Table_S9_related_to_Fig5H-Unnamed_86; dmm-18-052290-TableS9.xlsx-Table_S9_related_to_Fig5H-Unnamed_86
Genes (6): ARHGAP28, GALNT16, GNB1, HEBP2, KCNQ1, SLC35D1

Column: dmm-18-052290-TableS5.xlsx-Table_S9_related_to_Fig5H-Unnamed_87; dmm-18-052290-TableS6.xlsx-Table_S9_related_to_Fig5H-Unnamed_87; dmm-18-052290-TableS7.xlsx-Table_S9_related_to_Fig5H-Unnamed_87; dmm-18-052290-TableS8.xlsx-Table_S9_related_to_Fig5H-Unnamed_87; dmm-18-052290-TableS9.xlsx-Table_S9_related_to_Fig5H-Unnamed_87
Genes (6): FNIP2, ITM2A, KIF21B, LY75, RPL6, TELO2

Column: dmm-18-052290-TableS5.xlsx-Table_S9_related_to_Fig5H-Unnamed_88; dmm-18-052290-TableS6.xlsx-Table_S9_related_to_Fig5H-Unnamed_88; dmm-18-052290-TableS7.xlsx-Table_S9_related_to_Fig5H-Unnamed_88; dmm-18-052290-TableS8.xlsx-Table_S9_related_to_Fig5H-Unnamed_88; dmm-18-052290-TableS9.xlsx-Table_S9_related_to_Fig5H-Unnamed_88
Genes (6): CCNB1IP1, ENTPD2, HSD11B1, KIF1B, SLC8B1, VDAC3

Column: dmm-18-052290-TableS5.xlsx-Table_S9_related_to_Fig5H-Unnamed_89; dmm-18-052290-TableS6.xlsx-Table_S9_related_to_Fig5H-Unnamed_89; dmm-18-052290-TableS7.xlsx-Table_S9_related_to_Fig5H-Unnamed_89; dmm-18-052290-TableS8.xlsx-Table_S9_related_to_Fig5H-Unnamed_89; dmm-18-052290-TableS9.xlsx-Table_S9_related_to_Fig5H-Unnamed_89
Genes (6): CHRDL2, CREB1, ITIH4, MYH7B, PXN, PYGB

Column: dmm-18-052290-TableS5.xlsx-Table_S9_related_to_Fig5H-Unnamed_90; dmm-18-052290-TableS6.xlsx-Table_S9_related_to_Fig5H-Unnamed_90; dmm-18-052290-TableS7.xlsx-Table_S9_related_to_Fig5H-Unnamed_90; dmm-18-052290-TableS8.xlsx-Table_S9_related_to_Fig5H-Unnamed_90; dmm-18-052290-TableS9.xlsx-Table_S9_related_to_Fig5H-Unnamed_90
Genes (6): ABCG2, BLVRB, F7, LIPE, RAE1, TAB2

Column: dmm-18-052290-TableS5.xlsx-Table_S9_related_to_Fig5H-Unnamed_91; dmm-18-052290-TableS6.xlsx-Table_S9_related_to_Fig5H-Unnamed_91; dmm-18-052290-TableS7.xlsx-Table_S9_related_to_Fig5H-Unnamed_91; dmm-18-052290-TableS8.xlsx-Table_S9_related_to_Fig5H-Unnamed_91; dmm-18-052290-TableS9.xlsx-Table_S9_related_to_Fig5H-Unnamed_91
Genes (6): CCNK, DDX1, EIF2AK2, MTG2, PCDH17, TMCC3

Column: dmm-18-052290-TableS5.xlsx-Table_S9_related_to_Fig5H-Unnamed_92; dmm-18-052290-TableS6.xlsx-Table_S9_related_to_Fig5H-Unnamed_92; dmm-18-052290-TableS7.xlsx-Table_S9_related_to_Fig5H-Unnamed_92; dmm-18-052290-TableS8.xlsx-Table_S9_related_to_Fig5H-Unnamed_92; dmm-18-052290-TableS9.xlsx-Table_S9_related_to_Fig5H-Unnamed_92
Genes (6): CDK14, DHX35, P3H2, PHF21B, SLC35H1, YIPF4

Column: dmm-18-052290-TableS5.xlsx-Table_S9_related_to_Fig5H-Unnamed_93; dmm-18-052290-TableS6.xlsx-Table_S9_related_to_Fig5H-Unnamed_93; dmm-18-052290-TableS7.xlsx-Table_S9_related_to_Fig5H-Unnamed_93; dmm-18-052290-TableS8.xlsx-Table_S9_related_to_Fig5H-Unnamed_93; dmm-18-052290-TableS9.xlsx-Table_S9_related_to_Fig5H-Unnamed_93
Genes (6): CADPS2, CHRDL1, GOLGA3, IL17RB, MYCT1, RASGRF1

Column: dmm-18-052290-TableS5.xlsx-Table_S9_related_to_Fig5H-Unnamed_94; dmm-18-052290-TableS6.xlsx-Table_S9_related_to_Fig5H-Unnamed_94; dmm-18-052290-TableS7.xlsx-Table_S9_related_to_Fig5H-Unnamed_94; dmm-18-052290-TableS8.xlsx-Table_S9_related_to_Fig5H-Unnamed_94; dmm-18-052290-TableS9.xlsx-Table_S9_related_to_Fig5H-Unnamed_94
Genes (6): CAMK2B, DNAJC15, PABPC4, TRAF3IP2, UBL4A, WDR70

Column: dmm-18-052290-TableS5.xlsx-Table_S9_related_to_Fig5H-Unnamed_95; dmm-18-052290-TableS6.xlsx-Table_S9_related_to_Fig5H-Unnamed_95; dmm-18-052290-TableS7.xlsx-Table_S9_related_to_Fig5H-Unnamed_95; dmm-18-052290-TableS8.xlsx-Table_S9_related_to_Fig5H-Unnamed_95; dmm-18-052290-TableS9.xlsx-Table_S9_related_to_Fig5H-Unnamed_95
Genes (6): CROCC, DEPDC7, GYG2, PLEKHG2, SERTAD4, USP11

Column: dmm-18-052290-TableS5.xlsx-Table_S9_related_to_Fig5H-Unnamed_96; dmm-18-052290-TableS6.xlsx-Table_S9_related_to_Fig5H-Unnamed_96; dmm-18-052290-TableS7.xlsx-Table_S9_related_to_Fig5H-Unnamed_96; dmm-18-052290-TableS8.xlsx-Table_S9_related_to_Fig5H-Unnamed_96; dmm-18-052290-TableS9.xlsx-Table_S9_related_to_Fig5H-Unnamed_96
Genes (6): ATP2B4, DTX2, GSK3B, TIMP1, TNFSF10, YIPF1

Column: dmm-18-052290-TableS5.xlsx-Table_S9_related_to_Fig5H-Unnamed_97; dmm-18-052290-TableS6.xlsx-Table_S9_related_to_Fig5H-Unnamed_97; dmm-18-052290-TableS7.xlsx-Table_S9_related_to_Fig5H-Unnamed_97; dmm-18-052290-TableS8.xlsx-Table_S9_related_to_Fig5H-Unnamed_97; dmm-18-052290-TableS9.xlsx-Table_S9_related_to_Fig5H-Unnamed_97
Genes (6): FAM234B, MAP3K20, NDC1, PDS5A, PORCN, RIOK2

Column: dmm-18-052290-TableS5.xlsx-Table_S9_related_to_Fig5H-Unnamed_98; dmm-18-052290-TableS6.xlsx-Table_S9_related_to_Fig5H-Unnamed_98; dmm-18-052290-TableS7.xlsx-Table_S9_related_to_Fig5H-Unnamed_98; dmm-18-052290-TableS8.xlsx-Table_S9_related_to_Fig5H-Unnamed_98; dmm-18-052290-TableS9.xlsx-Table_S9_related_to_Fig5H-Unnamed_98
Genes (6): DGKG, NLRP1, RASL11A, SCAMP1, TBXAS1, ZNF821

Column: dmm-18-052290-TableS5.xlsx-Table_S9_related_to_Fig5H-Unnamed_99; dmm-18-052290-TableS6.xlsx-Table_S9_related_to_Fig5H-Unnamed_99; dmm-18-052290-TableS7.xlsx-Table_S9_related_to_Fig5H-Unnamed_99; dmm-18-052290-TableS8.xlsx-Table_S9_related_to_Fig5H-Unnamed_99; dmm-18-052290-TableS9.xlsx-Table_S9_related_to_Fig5H-Unnamed_99
Genes (6): EZR, FYTTD1, GATB, PLA2G15, PREP, TARBP1

Column: dmm-18-052290-TableS5.xlsx-Table_S9_related_to_Fig5H-Unnamed_100; dmm-18-052290-TableS6.xlsx-Table_S9_related_to_Fig5H-Unnamed_100; dmm-18-052290-TableS7.xlsx-Table_S9_related_to_Fig5H-Unnamed_100; dmm-18-052290-TableS8.xlsx-Table_S9_related_to_Fig5H-Unnamed_100; dmm-18-052290-TableS9.xlsx-Table_S9_related_to_Fig5H-Unnamed_100
Genes (6): ABCB1, CD244, MPC1, MPG, MXD1, TGFB2

Column: dmm-18-052290-TableS5.xlsx-Table_S9_related_to_Fig5H-Unnamed_101; dmm-18-052290-TableS6.xlsx-Table_S9_related_to_Fig5H-Unnamed_101; dmm-18-052290-TableS7.xlsx-Table_S9_related_to_Fig5H-Unnamed_101; dmm-18-052290-TableS8.xlsx-Table_S9_related_to_Fig5H-Unnamed_101; dmm-18-052290-TableS9.xlsx-Table_S9_related_to_Fig5H-Unnamed_101
Genes (6): CREM, DDHD2, KIAA1549, LZTS1, RHBDL1, YBX3

Column: dmm-18-052290-TableS5.xlsx-Table_S9_related_to_Fig5H-Unnamed_102; dmm-18-052290-TableS6.xlsx-Table_S9_related_to_Fig5H-Unnamed_102; dmm-18-052290-TableS7.xlsx-Table_S9_related_to_Fig5H-Unnamed_102; dmm-18-052290-TableS8.xlsx-Table_S9_related_to_Fig5H-Unnamed_102; dmm-18-052290-TableS9.xlsx-Table_S9_related_to_Fig5H-Unnamed_102
Genes (6): EEF2K, EPS15, NCOA5, PCSK5, SFSWAP, STYK1

Column: dmm-18-052290-TableS5.xlsx-Table_S9_related_to_Fig5H-Unnamed_103; dmm-18-052290-TableS6.xlsx-Table_S9_related_to_Fig5H-Unnamed_103; dmm-18-052290-TableS7.xlsx-Table_S9_related_to_Fig5H-Unnamed_103; dmm-18-052290-TableS8.xlsx-Table_S9_related_to_Fig5H-Unnamed_103; dmm-18-052290-TableS9.xlsx-Table_S9_related_to_Fig5H-Unnamed_103
Genes (6): ATG16L1, CDH3, CRKL, EARS2, SRSF6, ZNF112

Column: dmm-18-052290-TableS5.xlsx-Table_S9_related_to_Fig5H-Unnamed_104; dmm-18-052290-TableS6.xlsx-Table_S9_related_to_Fig5H-Unnamed_104; dmm-18-052290-TableS7.xlsx-Table_S9_related_to_Fig5H-Unnamed_104; dmm-18-052290-TableS8.xlsx-Table_S9_related_to_Fig5H-Unnamed_104; dmm-18-052290-TableS9.xlsx-Table_S9_related_to_Fig5H-Unnamed_104
Genes (6): APPBP2, GPBP1, IGDCC4, LZTR1, MTMR2, RIOK1

Column: dmm-18-052290-TableS5.xlsx-Table_S9_related_to_Fig5H-Unnamed_105; dmm-18-052290-TableS6.xlsx-Table_S9_related_to_Fig5H-Unnamed_105; dmm-18-052290-TableS7.xlsx-Table_S9_related_to_Fig5H-Unnamed_105; dmm-18-052290-TableS8.xlsx-Table_S9_related_to_Fig5H-Unnamed_105; dmm-18-052290-TableS9.xlsx-Table_S9_related_to_Fig5H-Unnamed_105
Genes (6): ATG4C, BRF2, DGAT2, MAPK1, NLK, SPHK2

Column: dmm-18-052290-TableS5.xlsx-Table_S9_related_to_Fig5H-Unnamed_106; dmm-18-052290-TableS6.xlsx-Table_S9_related_to_Fig5H-Unnamed_106; dmm-18-052290-TableS7.xlsx-Table_S9_related_to_Fig5H-Unnamed_106; dmm-18-052290-TableS8.xlsx-Table_S9_related_to_Fig5H-Unnamed_106; dmm-18-052290-TableS9.xlsx-Table_S9_related_to_Fig5H-Unnamed_106
Genes (6): ELMO2, INTS13, JPH1, OPA3, PACSIN2, TXNDC16

Column: dmm-18-052290-TableS5.xlsx-Table_S9_related_to_Fig5H-Unnamed_107; dmm-18-052290-TableS6.xlsx-Table_S9_related_to_Fig5H-Unnamed_107; dmm-18-052290-TableS7.xlsx-Table_S9_related_to_Fig5H-Unnamed_107; dmm-18-052290-TableS8.xlsx-Table_S9_related_to_Fig5H-Unnamed_107; dmm-18-052290-TableS9.xlsx-Table_S9_related_to_Fig5H-Unnamed_107
Genes (6): CSN1S1, DNM1L, EEF1D, EIF4B, HMOX1, TM7SF3

Column: dmm-18-052290-TableS5.xlsx-Table_S9_related_to_Fig5H-Unnamed_108; dmm-18-052290-TableS6.xlsx-Table_S9_related_to_Fig5H-Unnamed_108; dmm-18-052290-TableS7.xlsx-Table_S9_related_to_Fig5H-Unnamed_108; dmm-18-052290-TableS8.xlsx-Table_S9_related_to_Fig5H-Unnamed_108; dmm-18-052290-TableS9.xlsx-Table_S9_related_to_Fig5H-Unnamed_108
Genes (6): C3orf18, INTS10, MTMR3, PZP, SLC6A16, ST3GAL6

Column: dmm-18-052290-TableS5.xlsx-Table_S9_related_to_Fig5H-Unnamed_109; dmm-18-052290-TableS6.xlsx-Table_S9_related_to_Fig5H-Unnamed_109; dmm-18-052290-TableS7.xlsx-Table_S9_related_to_Fig5H-Unnamed_109; dmm-18-052290-TableS8.xlsx-Table_S9_related_to_Fig5H-Unnamed_109; dmm-18-052290-TableS9.xlsx-Table_S9_related_to_Fig5H-Unnamed_109
Genes (6): ATRN, EPN1, HIP1, ST13, SUGP2, TULP2

Column: dmm-18-052290-TableS5.xlsx-Table_S9_related_to_Fig5H-Unnamed_110; dmm-18-052290-TableS6.xlsx-Table_S9_related_to_Fig5H-Unnamed_110; dmm-18-052290-TableS7.xlsx-Table_S9_related_to_Fig5H-Unnamed_110; dmm-18-052290-TableS8.xlsx-Table_S9_related_to_Fig5H-Unnamed_110; dmm-18-052290-TableS9.xlsx-Table_S9_related_to_Fig5H-Unnamed_110
Genes (6): ABHD4, APOL3, LIN7B, MTMR1, SLC12A2, TESC

Column: dmm-18-052290-TableS5.xlsx-Table_S9_related_to_Fig5H-Unnamed_111; dmm-18-052290-TableS6.xlsx-Table_S9_related_to_Fig5H-Unnamed_111; dmm-18-052290-TableS7.xlsx-Table_S9_related_to_Fig5H-Unnamed_111; dmm-18-052290-TableS8.xlsx-Table_S9_related_to_Fig5H-Unnamed_111; dmm-18-052290-TableS9.xlsx-Table_S9_related_to_Fig5H-Unnamed_111
Genes (6): AMH, ANAPC5, ARHGAP5, LRRC17, NGFR, SNX24

Column: dmm-18-052290-TableS5.xlsx-Table_S9_related_to_Fig5H-Unnamed_112; dmm-18-052290-TableS6.xlsx-Table_S9_related_to_Fig5H-Unnamed_112; dmm-18-052290-TableS7.xlsx-Table_S9_related_to_Fig5H-Unnamed_112; dmm-18-052290-TableS8.xlsx-Table_S9_related_to_Fig5H-Unnamed_112; dmm-18-052290-TableS9.xlsx-Table_S9_related_to_Fig5H-Unnamed_112
Genes (6): BCAS1, KDM2B, PSME2, SGTA, TNPO3, WDFY4

Column: dmm-18-052290-TableS5.xlsx-Table_S9_related_to_Fig5H-Unnamed_113; dmm-18-052290-TableS6.xlsx-Table_S9_related_to_Fig5H-Unnamed_113; dmm-18-052290-TableS7.xlsx-Table_S9_related_to_Fig5H-Unnamed_113; dmm-18-052290-TableS8.xlsx-Table_S9_related_to_Fig5H-Unnamed_113; dmm-18-052290-TableS9.xlsx-Table_S9_related_to_Fig5H-Unnamed_113
Genes (6): AJUBA, PLD3, PLTP, RFXANK, RPH3A, TAF11

Column: dmm-18-052290-TableS5.xlsx-Table_S9_related_to_Fig5H-Unnamed_114; dmm-18-052290-TableS6.xlsx-Table_S9_related_to_Fig5H-Unnamed_114; dmm-18-052290-TableS7.xlsx-Table_S9_related_to_Fig5H-Unnamed_114; dmm-18-052290-TableS8.xlsx-Table_S9_related_to_Fig5H-Unnamed_114; dmm-18-052290-TableS9.xlsx-Table_S9_related_to_Fig5H-Unnamed_114
Genes (6): ANKS1A, CD40, CTSA, MOSPD2, PEBP1, PRX

Column: dmm-18-052290-TableS5.xlsx-Table_S9_related_to_Fig5H-Unnamed_115; dmm-18-052290-TableS6.xlsx-Table_S9_related_to_Fig5H-Unnamed_115; dmm-18-052290-TableS7.xlsx-Table_S9_related_to_Fig5H-Unnamed_115; dmm-18-052290-TableS8.xlsx-Table_S9_related_to_Fig5H-Unnamed_115; dmm-18-052290-TableS9.xlsx-Table_S9_related_to_Fig5H-Unnamed_115
Genes (5): CHI3L2, MCOLN1, NTHL1, TPD52L2, ZFR2

Column: dmm-18-052290-TableS5.xlsx-Table_S9_related_to_Fig5H-Unnamed_116; dmm-18-052290-TableS6.xlsx-Table_S9_related_to_Fig5H-Unnamed_116; dmm-18-052290-TableS7.xlsx-Table_S9_related_to_Fig5H-Unnamed_116; dmm-18-052290-TableS8.xlsx-Table_S9_related_to_Fig5H-Unnamed_116; dmm-18-052290-TableS9.xlsx-Table_S9_related_to_Fig5H-Unnamed_116
Genes (6): CACTIN, CTSZ, ERBB3, KREMEN2, LAMB1, SBNO2

Column: dmm-18-052290-TableS5.xlsx-Table_S9_related_to_Fig5H-Unnamed_117; dmm-18-052290-TableS6.xlsx-Table_S9_related_to_Fig5H-Unnamed_117; dmm-18-052290-TableS7.xlsx-Table_S9_related_to_Fig5H-Unnamed_117; dmm-18-052290-TableS8.xlsx-Table_S9_related_to_Fig5H-Unnamed_117; dmm-18-052290-TableS9.xlsx-Table_S9_related_to_Fig5H-Unnamed_117
Genes (6): ANKRD44, BBC3, FH, GNAI3, PDYN, THAP1

Column: dmm-18-052290-TableS5.xlsx-Table_S9_related_to_Fig5H-Unnamed_118; dmm-18-052290-TableS6.xlsx-Table_S9_related_to_Fig5H-Unnamed_118; dmm-18-052290-TableS7.xlsx-Table_S9_related_to_Fig5H-Unnamed_118; dmm-18-052290-TableS8.xlsx-Table_S9_related_to_Fig5H-Unnamed_118; dmm-18-052290-TableS9.xlsx-Table_S9_related_to_Fig5H-Unnamed_118
Genes (6): GSTO2, ICAM5, MAP2K4, TF, XAF1, ZNF516

Column: dmm-18-052290-TableS5.xlsx-Table_S9_related_to_Fig5H-Unnamed_119; dmm-18-052290-TableS6.xlsx-Table_S9_related_to_Fig5H-Unnamed_119; dmm-18-052290-TableS7.xlsx-Table_S9_related_to_Fig5H-Unnamed_119; dmm-18-052290-TableS8.xlsx-Table_S9_related_to_Fig5H-Unnamed_119; dmm-18-052290-TableS9.xlsx-Table_S9_related_to_Fig5H-Unnamed_119
Genes (6): COL9A3, CYB5R4, LGR6, ME1, TBL1X, TNPO2

Column: dmm-18-052290-TableS5.xlsx-Table_S9_related_to_Fig5H-Unnamed_120; dmm-18-052290-TableS6.xlsx-Table_S9_related_to_Fig5H-Unnamed_120; dmm-18-052290-TableS7.xlsx-Table_S9_related_to_Fig5H-Unnamed_120; dmm-18-052290-TableS8.xlsx-Table_S9_related_to_Fig5H-Unnamed_120; dmm-18-052290-TableS9.xlsx-Table_S9_related_to_Fig5H-Unnamed_120
Genes (6): CRTAC1, GIMAP6, JAK3, MID1, MTHFD2, PRKCQ

Column: dmm-18-052290-TableS5.xlsx-Table_S9_related_to_Fig5H-Unnamed_121; dmm-18-052290-TableS6.xlsx-Table_S9_related_to_Fig5H-Unnamed_121; dmm-18-052290-TableS7.xlsx-Table_S9_related_to_Fig5H-Unnamed_121; dmm-18-052290-TableS8.xlsx-Table_S9_related_to_Fig5H-Unnamed_121; dmm-18-052290-TableS9.xlsx-Table_S9_related_to_Fig5H-Unnamed_121
Genes (6): CNTN6, ELL, FAM107B, SMARCA1, SMARCD1, STX1B

Column: dmm-18-052290-TableS5.xlsx-Table_S9_related_to_Fig5H-Unnamed_122; dmm-18-052290-TableS6.xlsx-Table_S9_related_to_Fig5H-Unnamed_122; dmm-18-052290-TableS7.xlsx-Table_S9_related_to_Fig5H-Unnamed_122; dmm-18-052290-TableS8.xlsx-Table_S9_related_to_Fig5H-Unnamed_122; dmm-18-052290-TableS9.xlsx-Table_S9_related_to_Fig5H-Unnamed_122
Genes (6): DEPDC5, PRR5L, RP2, TIE1, TMEM59L, ZMYND12

Column: dmm-18-052290-TableS5.xlsx-Table_S9_related_to_Fig5H-Unnamed_123; dmm-18-052290-TableS6.xlsx-Table_S9_related_to_Fig5H-Unnamed_123; dmm-18-052290-TableS7.xlsx-Table_S9_related_to_Fig5H-Unnamed_123; dmm-18-052290-TableS8.xlsx-Table_S9_related_to_Fig5H-Unnamed_123; dmm-18-052290-TableS9.xlsx-Table_S9_related_to_Fig5H-Unnamed_123
Genes (6): CD84, FKBP8, LMO2, MYO9A, SAMM50, TIMP1

Column: dmm-18-052290-TableS5.xlsx-Table_S9_related_to_Fig5H-Unnamed_124; dmm-18-052290-TableS6.xlsx-Table_S9_related_to_Fig5H-Unnamed_124; dmm-18-052290-TableS7.xlsx-Table_S9_related_to_Fig5H-Unnamed_124; dmm-18-052290-TableS8.xlsx-Table_S9_related_to_Fig5H-Unnamed_124; dmm-18-052290-TableS9.xlsx-Table_S9_related_to_Fig5H-Unnamed_124
Genes (6): ELOVL1, GABRE, KCNK1, PVALB, TNFRSF1A, ZNF14

Column: dmm-18-052290-TableS5.xlsx-Table_S9_related_to_Fig5H-Unnamed_125; dmm-18-052290-TableS6.xlsx-Table_S9_related_to_Fig5H-Unnamed_125; dmm-18-052290-TableS7.xlsx-Table_S9_related_to_Fig5H-Unnamed_125; dmm-18-052290-TableS8.xlsx-Table_S9_related_to_Fig5H-Unnamed_125; dmm-18-052290-TableS9.xlsx-Table_S9_related_to_Fig5H-Unnamed_125
Genes (6): CHADL, DOCK10, MPPED2, PKM, TAF7L, WDR91

Column: dmm-18-052290-TableS5.xlsx-Table_S9_related_to_Fig5H-Unnamed_126; dmm-18-052290-TableS6.xlsx-Table_S9_related_to_Fig5H-Unnamed_126; dmm-18-052290-TableS7.xlsx-Table_S9_related_to_Fig5H-Unnamed_126; dmm-18-052290-TableS8.xlsx-Table_S9_related_to_Fig5H-Unnamed_126; dmm-18-052290-TableS9.xlsx-Table_S9_related_to_Fig5H-Unnamed_126
Genes (6): ATXN3, CBFB, CHGA, FKBP14, HTR2B, RUBCNL

Column: dmm-18-052290-TableS5.xlsx-Table_S9_related_to_Fig5H-Unnamed_127; dmm-18-052290-TableS6.xlsx-Table_S9_related_to_Fig5H-Unnamed_127; dmm-18-052290-TableS7.xlsx-Table_S9_related_to_Fig5H-Unnamed_127; dmm-18-052290-TableS8.xlsx-Table_S9_related_to_Fig5H-Unnamed_127; dmm-18-052290-TableS9.xlsx-Table_S9_related_to_Fig5H-Unnamed_127
Genes (6): ANKMY2, COASY, ITPK1, MSANTD3, RCBTB2, TNFSF13B

Column: dmm-18-052290-TableS5.xlsx-Table_S9_related_to_Fig5H-Unnamed_128; dmm-18-052290-TableS6.xlsx-Table_S9_related_to_Fig5H-Unnamed_128; dmm-18-052290-TableS7.xlsx-Table_S9_related_to_Fig5H-Unnamed_128; dmm-18-052290-TableS8.xlsx-Table_S9_related_to_Fig5H-Unnamed_128; dmm-18-052290-TableS9.xlsx-Table_S9_related_to_Fig5H-Unnamed_128
Genes (6): BLVRA, FNDC3A, IDI1, PLEKHH3, SEC23A, VEZF1

Column: dmm-18-052290-TableS5.xlsx-Table_S9_related_to_Fig5H-Unnamed_129; dmm-18-052290-TableS6.xlsx-Table_S9_related_to_Fig5H-Unnamed_129; dmm-18-052290-TableS7.xlsx-Table_S9_related_to_Fig5H-Unnamed_129; dmm-18-052290-TableS8.xlsx-Table_S9_related_to_Fig5H-Unnamed_129; dmm-18-052290-TableS9.xlsx-Table_S9_related_to_Fig5H-Unnamed_129
Genes (6): ABHD12, CACNB1, KLF5, LAPTM4A, MRPL47, URGCP

Column: dmm-18-052290-TableS5.xlsx-Table_S9_related_to_Fig5H-Unnamed_130; dmm-18-052290-TableS6.xlsx-Table_S9_related_to_Fig5H-Unnamed_130; dmm-18-052290-TableS7.xlsx-Table_S9_related_to_Fig5H-Unnamed_130; dmm-18-052290-TableS8.xlsx-Table_S9_related_to_Fig5H-Unnamed_130; dmm-18-052290-TableS9.xlsx-Table_S9_related_to_Fig5H-Unnamed_130
Genes (6): ANGPTL2, GCK, IARS2, IP6K2, KPNA3, SGK2

Column: dmm-18-052290-TableS5.xlsx-Table_S9_related_to_Fig5H-Unnamed_131; dmm-18-052290-TableS6.xlsx-Table_S9_related_to_Fig5H-Unnamed_131; dmm-18-052290-TableS7.xlsx-Table_S9_related_to_Fig5H-Unnamed_131; dmm-18-052290-TableS8.xlsx-Table_S9_related_to_Fig5H-Unnamed_131; dmm-18-052290-TableS9.xlsx-Table_S9_related_to_Fig5H-Unnamed_131
Genes (6): ARHGAP20, BCL3, IFT52, MAPK3, NAV3, STN1

Column: dmm-18-052290-TableS5.xlsx-Table_S9_related_to_Fig5H-Unnamed_132; dmm-18-052290-TableS6.xlsx-Table_S9_related_to_Fig5H-Unnamed_132; dmm-18-052290-TableS7.xlsx-Table_S9_related_to_Fig5H-Unnamed_132; dmm-18-052290-TableS8.xlsx-Table_S9_related_to_Fig5H-Unnamed_132; dmm-18-052290-TableS9.xlsx-Table_S9_related_to_Fig5H-Unnamed_132
Genes (6): ABCC9, NDRG3, ROGDI, SLC7A6OS, SLTM, WNT3

Column: dmm-18-052290-TableS5.xlsx-Table_S9_related_to_Fig5H-Unnamed_133; dmm-18-052290-TableS6.xlsx-Table_S9_related_to_Fig5H-Unnamed_133; dmm-18-052290-TableS7.xlsx-Table_S9_related_to_Fig5H-Unnamed_133; dmm-18-052290-TableS8.xlsx-Table_S9_related_to_Fig5H-Unnamed_133; dmm-18-052290-TableS9.xlsx-Table_S9_related_to_Fig5H-Unnamed_133
Genes (6): GALK1, MAOB, NDUFAF5, PDE5A, PLA2G15, REEP1

Column: dmm-18-052290-TableS5.xlsx-Table_S9_related_to_Fig5H-Unnamed_134; dmm-18-052290-TableS6.xlsx-Table_S9_related_to_Fig5H-Unnamed_134; dmm-18-052290-TableS7.xlsx-Table_S9_related_to_Fig5H-Unnamed_134; dmm-18-052290-TableS8.xlsx-Table_S9_related_to_Fig5H-Unnamed_134; dmm-18-052290-TableS9.xlsx-Table_S9_related_to_Fig5H-Unnamed_134
Genes (6): KIF2A, PIGU, RASD1, RORA, TOX3, TRPC3

Column: dmm-18-052290-TableS5.xlsx-Table_S9_related_to_Fig5H-Unnamed_135; dmm-18-052290-TableS6.xlsx-Table_S9_related_to_Fig5H-Unnamed_135; dmm-18-052290-TableS7.xlsx-Table_S9_related_to_Fig5H-Unnamed_135; dmm-18-052290-TableS8.xlsx-Table_S9_related_to_Fig5H-Unnamed_135; dmm-18-052290-TableS9.xlsx-Table_S9_related_to_Fig5H-Unnamed_135
Genes (6): DHX58, LEF1, PSME4, ST8SIA5, SYT17, TGFBR3

Column: dmm-18-052290-TableS5.xlsx-Table_S9_related_to_Fig5H-Unnamed_136; dmm-18-052290-TableS6.xlsx-Table_S9_related_to_Fig5H-Unnamed_136; dmm-18-052290-TableS7.xlsx-Table_S9_related_to_Fig5H-Unnamed_136; dmm-18-052290-TableS8.xlsx-Table_S9_related_to_Fig5H-Unnamed_136; dmm-18-052290-TableS9.xlsx-Table_S9_related_to_Fig5H-Unnamed_136
Genes (6): CACNG1, IFT80, LACTB, LRIG3, NEDD4, RNMT

Column: dmm-18-052290-TableS5.xlsx-Table_S9_related_to_Fig5H-Unnamed_137; dmm-18-052290-TableS6.xlsx-Table_S9_related_to_Fig5H-Unnamed_137; dmm-18-052290-TableS7.xlsx-Table_S9_related_to_Fig5H-Unnamed_137; dmm-18-052290-TableS8.xlsx-Table_S9_related_to_Fig5H-Unnamed_137; dmm-18-052290-TableS9.xlsx-Table_S9_related_to_Fig5H-Unnamed_137
Genes (6): ALG13, DPH1, FAABTP, IGDCC4, RAB27A, SIRT2

Column: dmm-18-052290-TableS5.xlsx-Table_S9_related_to_Fig5H-Unnamed_138; dmm-18-052290-TableS6.xlsx-Table_S9_related_to_Fig5H-Unnamed_138; dmm-18-052290-TableS7.xlsx-Table_S9_related_to_Fig5H-Unnamed_138; dmm-18-052290-TableS8.xlsx-Table_S9_related_to_Fig5H-Unnamed_138; dmm-18-052290-TableS9.xlsx-Table_S9_related_to_Fig5H-Unnamed_138
Genes (6): FAH, GAS2L3, MCF2, NUP133, RAB34, SMG6

Column: dmm-18-052290-TableS5.xlsx-Table_S9_related_to_Fig5H-Unnamed_139; dmm-18-052290-TableS6.xlsx-Table_S9_related_to_Fig5H-Unnamed_139; dmm-18-052290-TableS7.xlsx-Table_S9_related_to_Fig5H-Unnamed_139; dmm-18-052290-TableS8.xlsx-Table_S9_related_to_Fig5H-Unnamed_139; dmm-18-052290-TableS9.xlsx-Table_S9_related_to_Fig5H-Unnamed_139
Genes (6): CD99L2, CLTCL1, EHD4, GLTP, SLC44A1, WFS1

Column: dmm-18-052290-TableS5.xlsx-Table_S9_related_to_Fig5H-Unnamed_140; dmm-18-052290-TableS6.xlsx-Table_S9_related_to_Fig5H-Unnamed_140; dmm-18-052290-TableS7.xlsx-Table_S9_related_to_Fig5H-Unnamed_140; dmm-18-052290-TableS8.xlsx-Table_S9_related_to_Fig5H-Unnamed_140; dmm-18-052290-TableS9.xlsx-Table_S9_related_to_Fig5H-Unnamed_140
Genes (6): FGF14, FSTL3, LPAR6, LRP2BP, MNT, TRPS1

Column: dmm-18-052290-TableS5.xlsx-Table_S9_related_to_Fig5H-Unnamed_141; dmm-18-052290-TableS6.xlsx-Table_S9_related_to_Fig5H-Unnamed_141; dmm-18-052290-TableS7.xlsx-Table_S9_related_to_Fig5H-Unnamed_141; dmm-18-052290-TableS8.xlsx-Table_S9_related_to_Fig5H-Unnamed_141; dmm-18-052290-TableS9.xlsx-Table_S9_related_to_Fig5H-Unnamed_141
Genes (6): CNGB1, DDX25, GSDMD, RAB15, SLC25A15, ST6GALNAC1

Column: dmm-18-052290-TableS5.xlsx-Table_S9_related_to_Fig5H-Unnamed_142; dmm-18-052290-TableS6.xlsx-Table_S9_related_to_Fig5H-Unnamed_142; dmm-18-052290-TableS7.xlsx-Table_S9_related_to_Fig5H-Unnamed_142; dmm-18-052290-TableS8.xlsx-Table_S9_related_to_Fig5H-Unnamed_142; dmm-18-052290-TableS9.xlsx-Table_S9_related_to_Fig5H-Unnamed_142
Genes (6): FOXRED1, IL4I1, NDST1, NUP93, PABPC1, ZSCAN29

Column: dmm-18-052290-TableS5.xlsx-Table_S9_related_to_Fig5H-Unnamed_143; dmm-18-052290-TableS6.xlsx-Table_S9_related_to_Fig5H-Unnamed_143; dmm-18-052290-TableS7.xlsx-Table_S9_related_to_Fig5H-Unnamed_143; dmm-18-052290-TableS8.xlsx-Table_S9_related_to_Fig5H-Unnamed_143; dmm-18-052290-TableS9.xlsx-Table_S9_related_to_Fig5H-Unnamed_143
Genes (6): CDC42, CSNK2A2, IGSF6, MDK, PLLP, TJP3

Column: dmm-18-052290-TableS5.xlsx-Table_S9_related_to_Fig5H-Unnamed_144; dmm-18-052290-TableS6.xlsx-Table_S9_related_to_Fig5H-Unnamed_144; dmm-18-052290-TableS7.xlsx-Table_S9_related_to_Fig5H-Unnamed_144; dmm-18-052290-TableS8.xlsx-Table_S9_related_to_Fig5H-Unnamed_144; dmm-18-052290-TableS9.xlsx-Table_S9_related_to_Fig5H-Unnamed_144
Genes (6): ABCA8, BCL7A, OSBPL3, PARD6A, PTPN21, RPS19

Column: dmm-18-052290-TableS5.xlsx-Table_S9_related_to_Fig5H-Unnamed_145; dmm-18-052290-TableS6.xlsx-Table_S9_related_to_Fig5H-Unnamed_145; dmm-18-052290-TableS7.xlsx-Table_S9_related_to_Fig5H-Unnamed_145; dmm-18-052290-TableS8.xlsx-Table_S9_related_to_Fig5H-Unnamed_145; dmm-18-052290-TableS9.xlsx-Table_S9_related_to_Fig5H-Unnamed_145
Genes (6): EPHA8, LIN7A, NDRG4, PIK3R5, PLEKHA4, RAD18

Column: dmm-18-052290-TableS5.xlsx-Table_S9_related_to_Fig5H-Unnamed_146; dmm-18-052290-TableS6.xlsx-Table_S9_related_to_Fig5H-Unnamed_146; dmm-18-052290-TableS7.xlsx-Table_S9_related_to_Fig5H-Unnamed_146; dmm-18-052290-TableS8.xlsx-Table_S9_related_to_Fig5H-Unnamed_146; dmm-18-052290-TableS9.xlsx-Table_S9_related_to_Fig5H-Unnamed_146
Genes (6): DNASE2, HMCN1, NCK2, PRKAB1, PSMD7, VASH1

Column: dmm-18-052290-TableS5.xlsx-Table_S9_related_to_Fig5H-Unnamed_147; dmm-18-052290-TableS6.xlsx-Table_S9_related_to_Fig5H-Unnamed_147; dmm-18-052290-TableS7.xlsx-Table_S9_related_to_Fig5H-Unnamed_147; dmm-18-052290-TableS8.xlsx-Table_S9_related_to_Fig5H-Unnamed_147; dmm-18-052290-TableS9.xlsx-Table_S9_related_to_Fig5H-Unnamed_147
Genes (6): CMC2, HDDC2, SMYD2, TRIB2, WDR1, ZC3HAV1

Column: dmm-18-052290-TableS5.xlsx-Table_S9_related_to_Fig5H-Unnamed_148; dmm-18-052290-TableS6.xlsx-Table_S9_related_to_Fig5H-Unnamed_148; dmm-18-052290-TableS7.xlsx-Table_S9_related_to_Fig5H-Unnamed_148; dmm-18-052290-TableS8.xlsx-Table_S9_related_to_Fig5H-Unnamed_148; dmm-18-052290-TableS9.xlsx-Table_S9_related_to_Fig5H-Unnamed_148
Genes (6): ARHGAP10, FKBP14, PDCD2, SEC14L5, ST6GAL2, VNN2

Column: dmm-18-052290-TableS5.xlsx-Table_S9_related_to_Fig5H-Unnamed_149; dmm-18-052290-TableS6.xlsx-Table_S9_related_to_Fig5H-Unnamed_149; dmm-18-052290-TableS7.xlsx-Table_S9_related_to_Fig5H-Unnamed_149; dmm-18-052290-TableS8.xlsx-Table_S9_related_to_Fig5H-Unnamed_149; dmm-18-052290-TableS9.xlsx-Table_S9_related_to_Fig5H-Unnamed_149
Genes (6): ACTN1, GPR17, HSPB1, LOX, RDH11, RPGRIP1L

Column: dmm-18-052290-TableS5.xlsx-Table_S9_related_to_Fig5H-Unnamed_150; dmm-18-052290-TableS6.xlsx-Table_S9_related_to_Fig5H-Unnamed_150; dmm-18-052290-TableS7.xlsx-Table_S9_related_to_Fig5H-Unnamed_150; dmm-18-052290-TableS8.xlsx-Table_S9_related_to_Fig5H-Unnamed_150; dmm-18-052290-TableS9.xlsx-Table_S9_related_to_Fig5H-Unnamed_150
Genes (6): ADGRL1, ALDH3A2, MTFMT, PTPRZ1, RASGRF2, TMEFF2

Column: dmm-18-052290-TableS5.xlsx-Table_S9_related_to_Fig5H-Unnamed_151; dmm-18-052290-TableS6.xlsx-Table_S9_related_to_Fig5H-Unnamed_151; dmm-18-052290-TableS7.xlsx-Table_S9_related_to_Fig5H-Unnamed_151; dmm-18-052290-TableS8.xlsx-Table_S9_related_to_Fig5H-Unnamed_151; dmm-18-052290-TableS9.xlsx-Table_S9_related_to_Fig5H-Unnamed_151
Genes (6): EPN2, GZMA, LMNB1, P4HA2, RAB11A, SERPINE1

Column: dmm-18-052290-TableS5.xlsx-Table_S9_related_to_Fig5H-Unnamed_152; dmm-18-052290-TableS6.xlsx-Table_S9_related_to_Fig5H-Unnamed_152; dmm-18-052290-TableS7.xlsx-Table_S9_related_to_Fig5H-Unnamed_152; dmm-18-052290-TableS8.xlsx-Table_S9_related_to_Fig5H-Unnamed_152; dmm-18-052290-TableS9.xlsx-Table_S9_related_to_Fig5H-Unnamed_152
Genes (6): ACTR3C, ALPK1, ARRDC3, NIPAL2, SLC30A5, TFRC

Column: dmm-18-052290-TableS5.xlsx-Table_S9_related_to_Fig5H-Unnamed_153; dmm-18-052290-TableS6.xlsx-Table_S9_related_to_Fig5H-Unnamed_153; dmm-18-052290-TableS7.xlsx-Table_S9_related_to_Fig5H-Unnamed_153; dmm-18-052290-TableS8.xlsx-Table_S9_related_to_Fig5H-Unnamed_153; dmm-18-052290-TableS9.xlsx-Table_S9_related_to_Fig5H-Unnamed_153
Genes (6): HMGXB3, NCALD, PLPPR1, RHOBTB1, SDHA, TMEM176B

Column: dmm-18-052290-TableS5.xlsx-Table_S9_related_to_Fig5H-Unnamed_154; dmm-18-052290-TableS6.xlsx-Table_S9_related_to_Fig5H-Unnamed_154; dmm-18-052290-TableS7.xlsx-Table_S9_related_to_Fig5H-Unnamed_154; dmm-18-052290-TableS8.xlsx-Table_S9_related_to_Fig5H-Unnamed_154; dmm-18-052290-TableS9.xlsx-Table_S9_related_to_Fig5H-Unnamed_154
Genes (6): DBN1, KDM5A, LEPROTL1, MARK2, USP6NL, YKT6

Column: dmm-18-052290-TableS5.xlsx-Table_S9_related_to_Fig5H-Unnamed_155; dmm-18-052290-TableS6.xlsx-Table_S9_related_to_Fig5H-Unnamed_155; dmm-18-052290-TableS7.xlsx-Table_S9_related_to_Fig5H-Unnamed_155; dmm-18-052290-TableS8.xlsx-Table_S9_related_to_Fig5H-Unnamed_155; dmm-18-052290-TableS9.xlsx-Table_S9_related_to_Fig5H-Unnamed_155
Genes (6): DCTN6, FERMT2, HTR7, LHX2, NPRL2, TRNT1

Column: dmm-18-052290-TableS5.xlsx-Table_S9_related_to_Fig5H-Unnamed_156; dmm-18-052290-TableS6.xlsx-Table_S9_related_to_Fig5H-Unnamed_156; dmm-18-052290-TableS7.xlsx-Table_S9_related_to_Fig5H-Unnamed_156; dmm-18-052290-TableS8.xlsx-Table_S9_related_to_Fig5H-Unnamed_156; dmm-18-052290-TableS9.xlsx-Table_S9_related_to_Fig5H-Unnamed_156
Genes (6): ATM, GLI2, SARS2, SLC41A3, TMEM38A, TRIM14
